Paper: PMC12677704 (part 3 of 5)
Source: Rummagene, which extracts columns of genes from supplementary tables. Genes are given as human symbols even where the study used another organism, and not in the table's order.

Column: ADVS-12-e04088-s001.xlsx-S6-Unnamed_8
Genes (2444): DUSP6, SEC63, PLEKHG5, PPFIA1, KDM7A, STK11, ACTR2, UBR4, RETREG3, RCN3, CRTC2, ZNF844, IARS2, KCTD11, PHYH, TLR7, B2M, RNF14, SPG7, SYNE1, STAB1, SEMA6D, RALGDS, TMTC3, SF3B1, DEPTOR, APH1A, UNC5B, PXN, RCSD1, TGFB2, PABIR1, HLTF, SMS, PPM1F, SLTM, IPO8, SMG1, BCLAF3, AQR, PRRC2C, DNAJB4, MYO1C, RASA4, ZFX, PGAP6, NUFIP2, PSD3, NUDT16, BACE2, LAPTM4A, LTN1, TGFBRAP1, LUZP1, SETD2, DDX3Y, MON1B, UBL3, CIITA, SKIC3, SOX18, ABCG1, CEACAM21, MSANTD2, CNPY3, CDC50A, HP1BP3, MYLIP, AGO4, FARP1, RIN2, CCDC170, VCPIP1, SHFL, SERPINB6, NPL, PRKD3, NAGA, TBC1D16, SLC9A6, FAABTP, TLK2, PSAP, LPP, PUM2, TGFBR2, NIN, MSL1, TNKS2, TMEM176A, SNX11, RAC1, INAFM2, GAA, MEF2C, PPP2R3B, C1orf54, EFR3A, FEM1B, GDE1, PPM1K, CAMSAP2, SLC35D2, DHRS3, ZBTB37, PURA, SCP2, XYLB, CELF2, MAU2, CEP78, NAAA, SNX6, CCDC112, RHOG, CRAT, SP1, CILK1, HEXIM1, TAB2, SLC25A24, RBBP6, IFT74, UFL1, IKBKB, EMCN, RHOB, OTUD1, HLA-DOA, CLTC, TMEM9, FGD4, MYO9B, DPYD, CD300A, PLPP6, ADGRL4, PLOD1, TMEM94, TNFRSF21, CABP4, DPP8, TSPAN33, SIGLEC7, PIGO, TLR3, SOCS6, ICOSLG, ZNF552, IBTK, SLC39A7, FUS, USP51, S1PR1, ENPP2, IGSF21, OAS2, TGOLN2, GNB1, PLEKHA1, GPR162, PHF23, GIMAP6, ICA1, ACSM5, GNG11, BMF, IL2RA, ADAR, STX7, C5orf24, TMEM176B, CLN8, PCDH12, SLC12A5, FAM50A, SIGLEC14, SCAF11, XPO6, CPOX, MBTPS1, SYT6, ZNF503, WDR91, BEX3, GALNT10, UFSP2, LY96, EIF3B, PARP1, EHD4, SLC31A1, PLEKHO2, SPRYD3, AVIL, TRIM44, CHST13, BICD2, CTSO, SECTM1, PDIA6, TRIM32, SLC39A10, RASA1, UTP20, FMNL3, METTL25, SNAP23, INPP5D, GPR82, RNF135, CXorf38, FCGBP, GNA11, ZNRF2, DYRK2, KCNQ3, KCNE3, ABHD2, GOLIM4, COLGALT1, CPT2, KLHL9, CENPB, FOXJ2, MVB12B, CBX7, IRS2, DAGLB, KRABD4, MT-ND6, SOCS2, WDTC1, LPAR5, TSPAN3, SPG11, TM4SF18, DPP7, MIGA1, IQGAP1, GLB1L, AP5S1, SSH1, IL12RB1, TPD52, ZNF136, ZNF621, ZNF189, RPP25, EIF5A2, LFNG, ANO6, BRD10, PSRC1, SERINC1, PRPF40A, GTF2H1, TIMP2, CISD2, NIPSNAP2, ZNF91, LRRC8C, PRMT2, PLXDC2, ADAM28, APH1B, SCARB2, ARRDC3, TRIM56, EMB, PDPN, CCDC93, TMT1B, SLF2, TTC23, PECAM1, RENBP, FAM131A, CD63, DENND3, CD34, SLC35E1, TRIM65, SLC35G2, PML, MTSS1, KCNN3, BOD1L1, ZBED1, RBAK, GPD1L, CD59, RTN4, LGI2, LIX1L, NEB, PPP1R12A, ZDHHC7, TPST2, PTAFR, CREBL2, OCRL, ITGAM, ATG14, TMEM26, BTN3A2, FOLR2, CTDSPL, SLC43A1, PDCD1LG2, ATN1, NCKAP1L, CD180, HS3ST1, F2RL1, CCND1, HSD17B11, ABCC5, DAB2, EEA1, DUSP3, SUFU, CABLES1, ISCU, SEC62, F13A1, CPEB2, UNC13B, PIKFYVE, APPBP2, MLLT6, AKR1A1, FXR1, PTTG1IP, MT-ATP6, PURB, FUCA1, SYT17, CRHBP, ALDH7A1, SREK1, MBD6, TMEM106B, RAB11FIP2, EFCAB14, IFNGR2, HSBP1L1, ABCD4, HIF1A, ARHGAP6, RAB20, LPIN2, NRIP1, MS4A6A, SLCO2A1, RIF1, GIMAP1, FNDC3A, ITGA6, ABHD3, ZNF573, TBXAS1, RHOU, YEATS2, KDR, IRF2BP2, CR1, RHBDF2, UTP14C, HECTD1, ZNF562, PREPL, PINK1, SHPRH, ANO8, RNF130, RAB31, CLCC1, GSDMA, ENTREP3, CSGALNACT1, RBM5, UHMK1, ATOSB, RNF20, KAT2A, BACH1, TNRC6A, DCAF12, MT-CYB, SMARCC2, TRIM58, DNPH1, PCYOX1, DTX3L, ZEB2, SRGAP3, MTR, KIAA0753, TMEM87B, UBR3, LTC4S, HSPA1A, ATP6V0A1, CDH13, COL4A1, ARSB, SLCO2B1, TK2, SIGLEC12, ITFG2, RNPC3, CNTRL, TRAPPC8, SLC38A7, ANKRD36C, TPRG1L, HLA-DPB1, PPP1R18, SECISBP2L, TAF5L, VPS13C, RNF6, TBC1D10B, JUN, TBC1D12, TMEM59, HEXD, IGF2R, ZNF865, ADCY7, PRKACA, CCSAP, MSRB2, SH2B3, ITGA9, FTL, AURKC, ABRAXAS2, ANKRD50, GCNT1, ZSCAN26, CAPRIN2, LAMB2, SCRIB, HLA-DMB, POLA1, TLR5, LIMD1, GAS6, EXTL2, TMX1, NID1, ITGA10, CEBPB, PSMD2, KANSL1, SLC39A1, C1QA, PRLR, SGSM2, TSPAN4, PTGFRN, GARRE1, PTMS, OAZ2, ADPGK, EIF2AK2, CARD11, IDH1, TAF4, SUOX, BAG4, CD81, GATAD1, PRAG1, ADAMTSL2, KLF9, CFD, ZBTB44, HLA-DMA, DDIT4, ABCG2, HELQ, AP3D1, ASPH, ESRRA, AFDN, INTS13, SLC38A6, C1QC, SUCLG2, VIPAS39, GPX1, RSKR, SPARCL1, MCC, FAM20B, NOSTRIN, SCAMP4, LAMP1, TBCEL, RNASET2, WDCP, IL6ST, CTNND1, FZD8, MT-ND4L, B3GNT7, HRH1, KPNB1, FAF2, FBH1, SLC25A36, CNRIP1, PMP22, DDX1, NHLRC2, LILRB5, APEX2, MIA3, PCM1, DYNC2I1, GNS, ZNF768, GOLGA1, PLAU, YPEL3, BCORL1, ZNF26, RCOR3, NFIA, FGD6, MEGF6, CD99, IER5, ZNF117, IGF1, ZMYM2, PTGES3, PRKX, EXD2, U2SURP, SH3PXD2A, RAP2B, MRI1, ICMT, SELENON, CD93, TOP2B, ZNF561, AHCY, YJU2B, PTPN18, CYBA, PGGHG, DIS3, ZNF875, PARVB, BRI3, ROBO4, CTBS, THUMPD2, IFI27, FKBP2, BST2, SLC46A3, POGZ, EIF3A, IRAG1, SPTLC3, SMG5, PHF2, NHLRC3, TLR2, RFX7, PACC1, PTPRO, BEX4, TFAP2C, DNASE1L1, DOK2, DNAJC13, ACP6, TRIP12, BRD2, ARID4A, BCL2L2, CYB5R1, DOCK1, AGO1, UBLCP1, BTG2, ME1, PLAGL1, MAGT1, C2CD5, ZNF217, VASH1, TMEM127, MAF, NCSTN, EMILIN2, MBD3, NHERF2, MT-ND4, ITPR2, MARCKS, ATE1, CLEC14A, APOL4, CGAS, NRP2, USP27X, LRRFIP1, MT-CO3, FAM133B, MAP3K10, ZC3H10, SGTB, TEX261, GNAS, MAP3K5, MAPDA, HOXB6, RPS10, SWAP70, PPT1, FECH, NPC2, LOXL1, DGCR2, THRA, CEP250, WDFY3, PLA2G15, GGTA1, CD200R1, ATG12, IRF5, FGL2, DOCK7, PDCD11, PCF11, DDX17, SH3GL1, FAM13A, PROX1, ABCA1, CEP350, PXDC1, ZNF276, TMX3, PRR5, SCARF1, TCEAL9, KRABD5, GAL3ST4, HSPA14, VMP1, CUL4B, KDM5D, IFFO1, CHMP1B, FBXL4, CASP1, BRD3, ZCCHC24, PLTP, TXNDC16, USP9X, CSDE1, CEMIP2, CLOCK, METTL27, SNX19, MTUS1, MYO18A, PDK4, FUBP3, SRGAP1, SEC31A, HCLS1, ACCS, SAP25, POLK, CXCL3, EP300, MAPK13, C18orf54, TMEM236, CHID1, CXCL1, AGPAT1, ATL3, FAM111A, MICU3, MCOLN1, SPIRE1, N4BP1, MT-ND2, TNPO1, LPCAT1, MBNL2, CPNE2, CCDC47, VCAM1, MEGF8, AMY2B, UTP14A, CASD1, STX12, CD33, SNX27, BAZ2B, PTEN, TMEM204, GNPTAB, ARHGAP35, PPP1R3E, UNC93B1, SIPA1, KTN1, KIN, CCAR1, EMP2, SLC33A1, CDKN1B, CD163L1, SH3PXD2B, CCDC149, TAOK1, CTTNBP2NL, ZBTB42, TTYH3, EPAS1, PCGF6, NISCH, BPHL, ARHGAP30, DNM2, TWF1, BRPF3, DENND1A, NABP1, RIPK1, RNASE1, DDX42, ABHD17A, ZBTB16, PROS1, CYBRD1, ACIN1, STX16, CTTNBP2, TLR1, RNF26, RDH11, OLFML2B, SAMD9L, AP3M1, ALDH1A1, IFNAR1, ERLIN2, SUSD6, BDH2, CALCR, COG1, TMEM268, TM9SF2, RHOBTB3, TAOK2, ODAD3, CKAP5, SP3, SLC30A1, ADRB1, WLS, PATZ1, FERMT3, HES1, MAN1A1, ABTB1, REEP3, KLHDC3, ARID1A, BLVRA, CEBPD, ARGLU1, PTPRJ, ETNK1, TTC3, TRIM22, EBI3, C5, FBXL3, TNFRSF1A, ZDHHC5, CD84, TIA1, FOXO3, TENT5A, UAP1L1, RGS10, RUNX1, CYFIP1, DISP1, RBL2, LMAN1, ATP7A, PRP4K, FKBP5, IRAK1, TCEAL8, PTGER4, BLNK, SLC40A1, CDKN2AIP, MTDH, ADCY6, FAM78A, IRF3, KMT2A, PNMA1, MGAT1, MANEA, USP8, MOCS2, IPO11, PGBD5, BRPF1, SMYD4, RUBCN, LPCAT2, ASB9, TM9SF4, ZNF776, NCOA4, ATXN7L3, SLC41A1, TPP1, DZANK1, ZMYM4, SLC35A5, MAP3K11, WDR36, TLE5, TMEM123, STARD13, ACAP2, RNASEH2A, SLAMF8, TRPM2, EXOC8, LRRC37B, TTC14, SLC2A8, TCEAL4, URI1, GNAQ, RGL2, PTGS1, TRAM1, KIDINS220, EVL, GPR161, AOPEP, GLB1, USP4, TNFRSF14, ZFHX3, MLLT1, ITGAV, JAG1, SNX9, FCGR1A, SETX, APC, CNOT6, SYT11, FBXW2, BRD4, EVI2A, POMT1, COMT, TEP1, SNX29, MCF2L, MED1, FHOD1, LSM11, PGBD1, PIK3C2A, EPN2, CTSS, ESR1, STARD3, NKRF, PLBD2, HELZ, PLCB2, ANTXR2, SELPLG, PHKB, SLFN5, TMBIM1, ZNF616, GBGT1, MGRN1, WFS1, GLUL, ARHGAP18, LGMN, GOLGB1, HSPA1B, SNX13, BNC2, TCEAL1, MGLL, SCARB1, ARHGAP24, WBP1L, AUP1, GMFB, CST3, ANKRD17, TBC1D4, SCN1B, HIBADH, CDC42BPB, UPF1, HNRNPUL2, ARAP1, EPHB4, KMT2B, SAP30, KLF7, TSPYL1, ZFP36L2, PPP1R21, WIPI1, SCYL2, CBX1, SFT2D2, EIF2AK4, ITGB5, ZNF641, MMP2, ZBED3, GADD45G, PDS5A, HPS3, ZNF318, RNF141, KLHDC2, HLA-DRA, ACER3, CANX, CYBB, NXPE3, GASK1A, TPT1, TMEM260, ENTPD1, RIPOR1, MPPED2, PRKAB1, PHACTR2, ANXA2R, TREM2, ST13, FGFR1, NLRP1, TRIM27, SLC27A1, GKAP1, MGAT4A, PAPSS2, RBM26, SGPP1, ZNF566, APOE, RASGRP4, FSCN1, CACUL1, TMEM255A, NUDT9, ARHGEF11, ABCD1, RSRP1, CD164, HMOX1, ZNF354B, ARHGAP45, SULT1A1, NFATC2, ABCC4, FCHO2, BLTP3A, IGSF6, PTGR3, TARBP1, CLPTM1L, ANXA5, ZNF268, MORF4L1, ING2, PAXBP1, BBX, SH3TC1, NECAP2, NEK9, GAS2L3, POM121C, AP1B1, KATNAL2, TASOR, AP2A2, PANK2, USP53, LILRB2, PGRMC2, MKNK1, HAUS3, APPL2, GTF3C1, MAT2B, GCLC, IER5L, ACSL1, ZKSCAN1, GNB4, CCNT2, PRUNE2, CTSD, ZKSCAN8, ARFIP1, SLC15A2, GET1, SOWAHC, TPP2, HPS4, RHOQ, PCNT, SEC24D, LARP1, WASHC2A, HSP90B1, MMUT, GALNT1, TGFA, WNT5B, MGST2, ITGB2, ZNF197, AKAP6, DPP9, MTMR10, PRSS36, NCOR2, ARHGAP4, TTBK2, MBD4, POM121, KIAA0930, RAMP3, SETD3, FLI1, FAM53B, LHFPL2, LASP1, GLMP, POGLUT3, WASHC2C, UBA7, NUP62, MERTK, PIK3IP1, CPED1, CPM, TCF4, CMBL, OSBPL1A, ADORA3, ESF1, RECQL, PUM1, ETS2, C3AR1, CEBPA, NEFH, FAM20A, GIMAP7, SLC45A4, LOXL3, ZNF106, TNFSF12, TRIM3, ZNF746, PPIP5K2, RGMB, RANBP2, DCP2, INKA1, DDX24, NARS1, AKAP10, TNPO2, VSIG4, CDC14B, MYCBP2, PLVAP, ERAP1, ZHX1, CPEB4, H2BC21, PCSK7, CHSY1, PDGFC, TRIM52, PRRG4, ARL4C, TMEM259, MOV10, COPA, TNRC18, ZNF358, TENT2, SNX18, PLEKHA2, GIGYF2, ID3, HEXA, DYNC1I2, PLXNA2, RBM47, PIGK, DNASE2, CIPC, LMNB2, TACC1, SP140L, CCDC88A, PTBP3, TNS3, CDC27, FAM91A1, PHIP, PACS2, PDE9A, ATP6AP2, TNFSF8, MSR1, FKBP15, TRAPPC14, TMEM106A, HFE, ARSD, CYP2U1, TIMM21, C6orf47, STARD9, IFI16, FES, CIDEB, PIP4P2, SMAD4, RUBCNL, FCGRT, CCDC50, KIF16B, FYB1, HLX, HECTD2, SLC25A30, ZMYND11, DIP2C, GANAB, TMEM144, AOAH, ZKSCAN4, IGF2BP3, COPZ2, NOP56, EPN1, PTPN12, SMAP2, TRIM47, GASK1B, ARMH3, BMP2K, ATP2B4, PWP2, MYO1F, TBL1XR1, SLC18B1, BMI1, CTDSP1, TEK, SLC7A8, OTULINL, TERF2, RAMP2, DPY19L1, PDP1, GRINA, NCOA1, LRRC25, NBR1, SOCS7, KBTBD6, DNMT1, ARID3B, OBI1, IRF2, ZBTB40, ATG4C, AMN1, XPO7, PPFIBP2, PARP10, PLAAT3, CEP57L1, NUP160, CD74, UBE2G2, TYMP, ANKRD10, ELK4, CAPRIN1, HCFC1, CZIB, DHRS7, MLEC, GCC2, CYP4V2, IGFBP4, ZMPSTE24, VENTX, PTH, KCNK6, DCPH1, LRRC58, UBE2E3, C6orf62, TFCP2L1, CHD6, FGD2, FAM110B, KLF11, RUNDC1, MXD4, SLC35F6, PEPD, RAB3GAP1, NOTCH1, TBC1D5, ESAM, UACA, MBTPS2, PER3, GPR155, WAC, EML1, DEK, FZD4, LRPPRC, HLA-DPA1, AIG1, THBD, KIF5B, ZNF830, FMN1, FMNL2, MYO5A, ELF2, TUG1, CTBP2, VAT1, TPCN1, FZD5, PHAF1, ITSN2, CD68, ACP5, CD36, GPRASP3, VEZF1, NENF, NUAK1, UVSSA, RASSF1, YLPM1, LENG8, DPAGT1, CTSL, HAVCR2, BNIP2, SCRN1, DMXL1, WASHC4, SDC3, HTRA1, OLFML3, SRRM1, PTPRE, PEX11G, IL15RA, DELE1, REEP4, ALG10B, HHIPL1, ARHGAP9, SFXN2, LGALS8, HSPBAP1, MAPK12, PSME4, DPYSL2, TGFBR1, EVA1B, NKTR, ST3GAL1, LBR, HSPA1L, PLEKHO1, RETREG2, ACP2, ARL5A, GIPC1, MYSM1, DNAJB14, SKI, KCNAB1, PRKAR1A, KCNMA1, HYCC1, FMO4, TAX1BP1, EIF5B, SPNS2, GYPC, EDA, RAB10, NPIPB15, TNFRSF11A, SNRNP70, PGM5, MCM3AP, FPR3, STK36, ZNF624, ARHGAP21, CCL2, FERRY3, CAB39, HLA-DQB1, ID2, UCP2, DIS3L, MYO7A, B3GNT5, GPN3, IER2, TNFAIP2, ST8SIA4, GPR34, GALNT2, ATP8B4, MS4A14, TTC7B, CRYZ, TXNRD3, WNK1, ARHGEF10L, DNAJC3, DEGS1, AIDA, EDEM3, GOLGA3, FUCA2, LEPROT, CALU, LURAP1, CTSB, MBNL3, ZNF629, PPM1A, GHDC, CCP110, GALC, GOLM2, MAFG, MILR1, NAIP, TRIM28, TSHZ3, ZFP14, ATP6AP1, PRPF8, DNAAF9, SLC15A3, SESN3, FAM219B, GLYR1, EVI5, RFX5, KAT7, EPG5, RPL7L1, FRS3, ETV6, TGFBI, CHFR, LRRK2, SLC1A3, ZNF354C, PALD1, SMURF2, VAV1, GGA1, DHX29, TBKBP1, TGFB1, CBX4, PLA2G7, SPIN1, ARL11, TSPAN15, SLC11A2, SENP6, CEP120, ARL6IP1, PCDH17, LDB1, ZNF518A, APOL1, SF3B3, GNG12, CCL13, FCN3, TFE3, EPHX1, GAS2L1, NRDE2, RBM12, FNTB, BPTF, PAXIP1, MFSD1, SMAD5, PBX2, RESF1, FOXN3, SDCBP, PDPR, THADA, PLXDC1, CTCF, WDR26, CRACDL, SESN1, ZC3H6, TUBGCP6, BRD8, C5AR2, AAK1, NSL1, DOK1, ZNF469, RAB21, UBA1, HOMER3, RO60, IMMT, TMCC1, STX2, PHF3, RTN3, EFNB2, DCUN1D2, CITED2, RB1, OSBPL3, BROX, PEX26, CHD7, DOCK11, ANKRA2, RCBTB2, LARP4, CD28, BLVRB, EXOC7, WDR82, TRIP11, PDIK1L, USF2, KIF1B, SFMBT2, TMT1A, RNF217, TTC31, MAT2A, HOXB5, DRAM2, KLF3, AXL, ABLIM3, SEMA4C, CMIP, USP24, FKBP4, CHTF8, MAP3K1, KIF3C, GPRASP1, HNMT, IFIT5, RRM2B, SREBF1, SIGLEC1, AKR1B1, SMPDL3A, NYNRIN, NMRK1, MMP14, D2HGDH, ASAH1, PIP4K2B, CMKLR1, WWP1, CA4, TMED5, DMD, CMTM3, MLXIP, DNAJC25, ZNF829, LYVE1, CHD4, CLIC2, FAM135A, GRK2, SMARCA1, OAS3, CTSF, ZFP37, CASP8AP2, HGF, PREX1, ATRX, KATNBL1, DPP4, LAIR1, PODXL, APBA1, ZNF264, MT-ND1, POLR2J2, NUMA1, HS1BP3, KLHL2, IREB2, MDC1, TLR6, TUT4, ZNF185, SPATS2L, FAM167B, CLTA, TECPR1, RAB5C, OAS1, ADIPOR1, ME2, BCL2L1, MT-ND5, ARHGEF12, FGF20, GABRB2, BTBD8, PTPRM, FCHSD2, WIZ, GIMAP2, ARHGAP27, YIPF4, VMO1, SEC14L1, BAHCC1, OSTM1, NINJ1, ELP1, RHOBTB1, SERPING1, PLD3, SPRED1, DICER1, KCNJ5, PPP1R9B, PI4K2A, DST, WDR81, LIMS2, SNX5, KLHL15, OGA, LRRC39, C3orf62, ZNF514, SLA, PRPF38B, NUDT3, DIP2A, SOAT1, HSPA2, SORBS3, CREB3L2, POPDC1, LAMP2, MCPH1, UBXN2B, PRXL2A, RANBP3, CSF2RA, APLNR, KCNQ1, NEK3, RPS6KL1, DCAF5, TMBIM6, DYNLL2, P4HA1, ARRB2, ITM2C, FAM168A, GAPVD1, HDAC2, MTM1, TIPE1, HSD17B4, PARP12, AMDHD2, PTPN14, SLC8B1, COG6, ENG, ENTPD6, EPHB2, CXCL16, QKI, TECR, POU3F1, MT-ATP8, TEC, XRN1, IL10RA, UBXN4, TMEM273, CX3CR1, MAX, ANKH, PLB1, ADD1, CNTLN, SMCR8, SUGP2, MSANTD4, ADNP, EYA2, RAB39A, BLTP2, LATS1, ARNT, ANG, CWF19L2, COLEC12, FAN1, FHIP2B, E2F3, DTNB, SAMD9, ITPRIPL2, MAN1C1, HPSE, CBR1, CRTAP, BCAT1, EGFL7, ADGRG6, PWWP2A, TAB3, EEF2K, MGAT5, PENK, MKS1, CCDC152, ASXL2, ZNF25, TENT4A, MAP3K3, ATP6V1C1, LRP1, RASSF4, PALMD, COL15A1, ITPRID2, BAZ1B, ZNF33B, CRYL1, CMTR2, APPL1, EXOC3, MNT, ENGASE, TRIM14, MTRR, SHROOM1, SYNRG, CFL2, GOLGA2, TP53I13, SP100, SLC5A3, ACBD4, OSBPL6, FAM193B, DRAM1, KMT2C, MAPK3, CDV3, ATG16L1, ANKRD40, CCDC136, SLC12A7, ST3GAL6, MAMDC2, BRD1, VPS8, CRK, RNF13, SLC26A2, TCN2, KDM5A, ANKRD12, GNPDA1, SGMS1, CD4, GAREM1, NR1D2, PILRA, MOB3C, DOCK4, EZH1, QSER1, ZNF652, CALCRL, NIPBL, SLC35B3, AKT1, FIRRM, CREG1, ERBIN, LRP3, PDGFA, POFUT4, WDR11, PAQR7, FBXO45, DENND2B, LONP2, CERS2, CD276, TCEAL3, ZFP36L1, ZRANB2, ATXN7L3B, SENP7, MAVS, HYAL2, HOOK3, NRROS, CD2AP, CEP170, CREB1, GTF2F1, WWC2, CRIM1, MTURN, PPP1R26, TBC1D14, SMARCAD1, ZBTB4, SIGLEC8, TPD52L2, CYBC1, METRNL, CCR1, PIK3R1, LCP2, SEMA3F, DDX60, FOXRED2, GAB3, HDLBP, AKAP9, APOL6, DNAJC5, ZRSR2, DIAPH2, FAM114A1, CHGA, PPP2CB, PIGM, DNM1, DPY19L3, PNISR, SLC4A7, CERT1, EPS8, N4BP2L2, LDB2, C3, C1QB, FEZ2, SIGLEC9, MRC1, ITSN1, PABPC4, APMAP, SLC17A5, TTL, RNPEP, NCF4, GRK3, MYNN, ZSCAN9, PTPN23, FAM8A1, ACBD5, RPN1, CENPT, ESM1, BTN2A1, SAMHD1, CDKN1C, HEMK1, PPARGC1B, FRMD4A, EPSTI1, BTBD2, PRKCSH, ZMAT3, ERI2, NAGK, LZTS2, TMIGD3, TMED7, FAM241A, WDR75, OPLAH, CRKL, P2RY13, ADAP2, ROCK2, TSC1, SKAP2, KHNYN, PLEKHM2, WASF2, ABHD14B, ATF6, CAPZA2, RCAN1, SS18L1, SHTN1, TBC1D8B, PLAAT4, ZNF618, CDK9, SLC7A7, CLPX, HLA-DQA1, VAMP3, MMD, ACE, SHMT1, NOAZFP, SELENOP, OTUD6B, AARS2, METTL3, GBP4, PRELID3A, SPATA7, RAB14, SRGAP2C, AMPD3, ZMAT1, ATXN2, EPS15, SLC46A1, JKAMP, SYNJ2BP, GADD45B, NSUN7, SYNE3, PEAK1, MRO, MANBA, UBN2, C5AR1, CREBRF, AHNAK, GDI1, PAPSS1, CLSTN1, EIF4B, MAST3, CREBZF, FZD2, KLHL12, ZNF638, CD14, KIF1C, EDNRB, DOP1A, H1-0, SLC35B4, CTNS, GRIPAP1, SEPSECS, ZNF160, SSR1, GSAP, GAMT, DIPK2B, AP2B1, OGFRL1, BLTP1, HNRNPAB, LACC1, PBRM1, BATF3, AIF1, WAPL, TMEM255B, RPS4Y1, KPNA6, HLA-DRB5, TDRKH, INTS10, UGP2, TMCO1, P2RX7, CTNNA1, CYTL1, IQCE, DSC2, MFSD12, ARFGEF2, KDELR2, PCMTD1, IFI44, C2, DDHD2, CDIPT, UTRN, ZMYND15, BICRA, ZNF383, SPEN, SH3GLB1, GIMAP8, TRA2B, SNX12, DSE, ATP2C1, PRDM1, CBLL1, PLEKHH3, NAGLU, EPM2AIP1, CDK19, TLR4, CTSA, SPRY2, STON2, JDP2, DAAM1, INO80D, RUFY1, PARP14, SLC9A9, PLXNB2, PALS1, KLF2, EFNB1, SCPEP1, STAT1, ARID5B, ACTR8, CYB5D2, SPPL2A, CEP290, ITM2B, PPM1M, NCK2, EPB41L3, RNF125, HSD17B14, MAFB, KPNA3, KCTD12, PBLD, NCKAP5, CLEC7A, ANKIB1, APOLD1, FHAD1, SH3BGRL, SMC3, SLC37A4, CCL8, ADCK1, HECTD3, ERV3-1, ADRB2, RC3H2, FCER1G, PRKACB, FCGR3A, GPR85, RIC1, ABCC3, ZSCAN29, SIGLEC10, ADA2, ZSWIM8, FN3K, ANKS1A, NBPF11, GPNMB, JAM2, MORC3, PGPEP1, HEATR3, HSF4, SYT1, MAN2A1, C11orf68, F2R, RBMS1, ZDHHC14, EVI2B, ZBTB38, DBR1, PHYKPL, SLC67A1, LRRC4, FAM216A, IER3, SASH1, JADE2, GATM, DMXL2, ANKFY1, NFIC, HINFP, MIEF1, SOCS5, NCOA6, FCGR2A, DHX37, TNFRSF1B, CCDC40, TLN1, SH3BP2, HSPA5, STARD8, PLOD3, SAP30L, LPAR6, ARHGEF40, MAPK9, IFI44L, TMED9, PID1, PLXND1, CAPZB, GIMAP4, CALCOCO2, ITGA1, MAN2B2, GRAMD4, OS9, PLEKHB2, BIN1, TBC1D2B, RAP2A, RETSAT, CDKN2C, SGPL1, MEF2A, USP46, VWA1, SIPA1L2, MRM2, NBPF1, RAB12, RMND5A, EXOC3L2, SYK, TMEM250, HIPK1, EXOC1, ALCAM, MLKL, TPR, CD302, CORO7, NPTN, FRMD4B, CRYBB1, SLC49A4, HLA-E, CNDP2, WDR45B, PPARA, DLEU7, PHC2, NBPF20, GIT2, EPB41L2, AQP1, DAPK1, MTERF2, RAB35, MSL3, NLN, RPN2, TP53INP1, RBSN, A2M, ARHGAP22, DTNA, KIF20B, SIRPA, VPS54, UEVLD, ZNF398, TMF1, TSPYL5, INPPL1, P2RY11, CEP104, DOC2A, TM2D2, TSHZ1, IL7, ICE2, ASRGL1, SRGAP2B, YTHDC2, ZNF395, SON, ILRUN, HLA-B, CLUH, ZNF660, LUC7L3, SPRY4, NFE2L1, SETD7, ZKSCAN5, HRH2, AKAP7, ST6GAL1, FOS, TOGARAM1, DCTN4, IL13RA1, GPRC5C, UBTF, PRR14L, VEGFB, ADAM9, H2BC18, SLC36A1, GOLGA8N, ANTXR1, RAB3IL1, ZMYM3, RAP1A, ATP2A2, PRR5L, GM2A, ABHD15, PFKFB2, CARD6, SH3BP5, PLCG1, GPR137B, MDM2, ARHGAP5, PARP9, AGL, RABGAP1, ARHGAP12, RBPJ, RNASE6, TBC1D15, ULK3, PLXNC1, ZFYVE16, FAM177B, LTBR, PGM2L1, SLC43A2, KIAA0319L, CD209, MAPK14, MESD, STK32B, CD163, HOXB7, ZNF14, ERG, MTMR4, SLC2A13, NCK1, NEDD4, USP33, LAPTM5, ARRDC2, HNRNPR, DCHS1, ASB8, GNAI2, CCDC14, TET3, DIP2B, SLC22A23, TCF12, ATP11C, MTCL2, SIAH1, EIF4A2, SNX2, PRNP, PICALM, IGIP, CCL4, PAQR8, TOR4A, CTSZ, SCAMP2, KCNJ2, ULK2, NRP1, DOP1B, RRAGD, GFRA2, DENND4B, LMBRD1, PLD2, IST1, RBP7, GBP3, TRIM21, PJA2, SAMD1, TMEM51, ANKLE2, PDGFB, TM6SF1, ERCC3, TPM1, HLA-DRB1, WIPF1, STOM, MT-CO1, CPT1A, MAP7, LIPT1, TUT7, BAG5, SCN9A, MMRN2, CARD8, ARPIN, PIK3R3, EHBP1L1, MIS12, SRBD1, RNF213, PRRC2A, APLP2, CACNB4, DENND11, ATP10D, GZF1, ATM, CXCL12, FAM120A, BMPR2, XAF1, RCHY1, RNF150, TXNIP, ZNF382, TYROBP, REV1, STRN4, LIPA, PSTPIP2, MBLAC2, CTSC, KIAA2013, TMOD2, RP2, RBM14, ABHD11, KMT5B, ZNF468, SMARCA2, STAT2, PIK3AP1, TMEM185A, PRRC2B, FAH, MPEG1, KIAA1586, KLHL24, SYNJ1, UGGT1, CYTH4, HEATR5A, TMEM37, RRBP1, DPY19L4, ROCK1, MS4A4A, RABEP1, TFEC, RNF216, SLC25A45, IQGAP2, PTP4A2, QPRT, CPVL, CD99L2, STC2, ASCL2, CISH, CHKA, NUP85, ZNF180, ALDH9A1, LGALS3BP, UNC119B, ZNF710, NPAT, TRRAP, RDX, MTO1, AKAP11, KDM5C, SCAMP5, SAV1, BTN3A1, ZNF687, TIPE2, ZBTB11, GLG1, CEPT1, SGK3, KANSL1L, SRRM2, NME8, CH25H, ATP6V0B, THNSL2, DOCK2, P3H2, ZNF510, UBAC1, LAP3, SORL1, ZNF280D, SRGAP2, SEC24C, CASP10, EMSY, FGFR1OP2, RGL1, SLC37A2, C1orf216, LMBRD2, ANOS1, ZC3H13, ARSA, TMEM80, KDM3A, MPP1, PPP1R37, ZNF703, ATRN, PKN1, PYGL, SEL1L, ZC3H18, AGPAT5, DDX46, NOL8, C2CD2L, GOLGA4, TLNRD1, AHCYL1, CUL9, ZNF37A, ETV5, DSTYK, DGKQ, MACF1, TM9SF3, POLR2M, LRP12, HADH, TMEM86A, DYNC1H1, LILRB4, ABHD12, MS4A7, MT-ND3, CSF1R, FAXDC2, DDAH2, MARF1, CHD9, CFAP97, ADGRF5, LMO2

Column: ADVS-12-e04088-s001.xlsx-S6-Unnamed_10
Genes (550): HLA-B, IFIT1, RTCB, LACTB, CD48, TGFBI, NECTIN2, TPI1, PFDN1, UBE2A, SAMHD1, HLA-DRA, PLEKHO1, ARPC2, DDX19B, TGM1, LIMK2, PTPRC, FUOM, RTP4, ENPP2, TMEM51, LGALS2, CTSS, SYNGR2, HLA-E, LMO2, SCARB2, LAP3, LAMP3, RHBDF2, CSF1R, NFE2L3, ACTR3, NDUFAF2, PPA1, CIMAP1B, GRINA, HEATR4, S100A11, APOL4, BATF2, MOV10, TLR2, LCP1, NHP2, RAB5A, SLC31A1, KDELR2, SNAP25, SAMD9, SLC39A8, CMTM3, HYOU1, CARD16, CXCL9, AKAP7, ACP2, LILRB1, HELZ2, RSPH9, FPR1, BID, PTAFR, LGALS3, PSMC2, CASP7, LGALS1, FMNL2, HPSE, NDUFB2, PEA15, OLR1, TRIM31, SCIMP, CTSZ, APOL3, ISG20, IFIT2, LRRC61, HSP90B1, PARP10, STAT2, BST2, RAB5IF, SYTL5, SSR1, CALM1, CTSA, IFI44L, CR1L, DHX29, DAPP1, CCR5, B2M, TAP2, ACSL1, MSRB2, TNFSF10, TMSB4X, ZNFX1, CALR, WARS1, IFI35, ATP6V1A, TPM3, GNB4, CXCL10, ASGR2, TACR2, NSL1, HAVCR2, NBN, HSPA5, SPPL2A, DNAJC15, EDEM2, POMP, C3AR1, SDF2L1, ZHX1, GPR84, SOD2, CABYR, PSMA7, CTSL, PDIA3, PRDX1, DLD, SP110, LILRB2, TRAFD1, RIGI, PSMB5, HNRNPF, MYL6, XRN1, MAFB, CYBA, AXL, RNF182, RELCH, TNIP3, LILRB3, ME2, PLGRKT, FBXW2, GNG5, GLIPR2, MT2A, CTSH, SLC16A3, SRC, RNF213, GLUL, PSMB8, KANSL3, ZBP1, APOL6, LPCAT2, EIF3J, VOPP1, SNX10, PFN1, ADAR, TYROBP, IFIT3, NUP37, PSMA3, AOAH, PLD4, ATP1A1, ABI3, IL27, TAPBP, CCL4L2, MPC1, PSMA5, TCN2, ANXA5, SPDL1, CGN, DYNLT1, GBP7, CENPX, CTLA4, ATP6AP2, CLIC1, IFI6, IFI16, GMPR, PDIA6, TMEM109, PITPNA, GRN, C1QA, UBE2L6, PLXDC2, NINJ1, NOPCHAP1, SLC1A3, FCGR1A, HLA-DPB1, PDCD1LG2, P2RX7, FN1, ANAPC11, MX2, NPM3, SERPINA1, C2orf68, CMPK2, AIF1, GCH1, ZNF706, NEK6, PRELID1, TRIM22, TTK, RPN1, UBE2L3, CLTA, FPR3, PARP9, CAPZB, IFIT5, PARP11, TMEM167A, APOBEC3G, GPR65, FCER1G, ITGB7, PSMC3, TRIM21, LY6E, CCDC200, CNDP2, TLR3, ZG16B, DTNBP1, XAF1, NUB1, SPCS3, CRELD2, ANKRD22, FYB1, DSE, EIF5AL1, ZFP3, LGALS3BP, ZMYND15, CTSC, TYMP, ATP6V1F, LGMN, MRPL23, S100A10, PSMA4, FABP5, SLC35B1, NAGK, CD74, NMI, SBNO2, CD226, NT5C3A, FAM20A, DHX15, CXCL16, TMBIM6, CREG1, SGK1, PPFIA3, SAMD14, PSME2, IRF1, EWSR1, CD80, FOXO4, BUD31, AKR1A1, CDCP1, P2RY6, PSMB6, IL21R, FAM3B, ST3GAL5, SPATS2L, CD274, LMAN2, CLEC2B, SNRPG, TXN, GSTO1, GAPDH, TMED10, HEXD, NUP62, TMEM60, HCK, SLC41A2, TPM4, REP15, CBR1, ATP2A2, PLSCR1, CD38, KYNU, C1QB, TMEM106A, IDO1, LMNB1, TLR6, HERC5, ATP5MK, SAT1, IL2RG, SLAMF8, GK, UCP2, CASP4, PARVG, IL18BP, SHISA5, C1orf54, IFIH1, CXCL11, RSPO4, TMEM179B, SSB, TSKS, ISG15, SERPING1, CAPG, TFEC, GBP2, SCARF1, FCGR2A, NANP, EPSTI1, SPART, SPP1, MFSD1, HLA-DQA2, RCAN1, MSR1, GGACT, HLA-C, PLEK, AK2, APOBEC3A, SPHK1, CTNNA1, CD86, MT-CO1, ANXA2, STOM, SKA3, PSAP, CYRIB, PLAUR, ICAM1, RNF181, GPX1, SYNCRIP, DNASE2, PSMB2, SLC31A2, TNFSF18, TRIM69, TMEM169, DRAP1, CD47, TMEM140, HK1, ATF5, GBP1, VAMP5, COXFA4L3, CDC73, CANX, PLAAT4, TDRD7, MYOF, PHF11, SLC13A3, SPRED1, OASL, RGS1, TMSB10, PARP12, PPIB, SUGT1, LILRB4, PDIA4, TIMM8B, CYFIP1, TAP1, IGSF6, CD44, CIAO2B, MTFR1, BAZ1A, VEGFA, MCUB, HLA-DQB1, SIGLEC1, CHMP4B, HLA-A, NPC2, ATP6V0E1, FKBP1A, SRGN, EMP3, RBX1, OAS1, SECTM1, IFITM1, PPP1R8, EIF2AK2, LILRA5, IL4I1, PARP14, LAPTM5, FAM135B, COX7A2, SCAMP3, ARLN, RSAD2, HCST, IL3RA, ATP10A, UGP2, IFITM3, PRXL2C, PABIR2, HSBP1, LEPROTL1, ITGAL, SNX2, C1QC, WDR55, AIM2, SH3BGRL3, DDX60, RAP1A, MX1, PLIN3, MVP, THEMIS2, IFI27, CYBB, GIMAP7, GLRX, SLAMF7, PKM, SELENOS, LGALS9, ACTB, SQOR, BLZF1, USP18, GBP4, FGL2, TMEM176A, PSME1, ZMYND12, OAS2, NEXN, ZNG1B, IL15RA, BMAL1, MTHFD2, SNX6, DNAJC13, HLA-DRB1, PAK1, RNF208, TMEM186, PUF60, HESX1, PSMB9, MRTFA, CNP, HLA-DQB2, ATP5MF, IFI44, FUCA2, LY96, FCGR3A, HTR7, CD40, SDC3, APOL1, HLA-DPA1, CIITA, GNB2, ETV7, TGM2, ADAMDEC1, SDS, PSMB7, IRF7, HERC6, ZNF114, TES, CALHM6, RASGRF1, SLC18A1, CSF2RB, GBP5, OAS3, RAB10, CCL13, GPR141, CMC2, MOB1A, CEP15, PILRA, BLVRA, SYNPO, CORO1C, CASP10, RTEL1, PRR5L, LYN, GIMAP4, PSMB3, ENO1, CCR1, TNFSF13B, STAT3, PML, SRP9, SAMD9L, SNX4, STAT1, ATP5F1C, MYD88, DHRSX, CTSB, CD53, FBXO6, UBE2D1, TMEM176B, HAPLN3, SLC7A7, CLIP1, FTH1, PTTG1IP
